Paper: PMC4371880
Gene lists read by software from the paper's tables and supplementary files (Rummagene). Names were converted to human gene symbols, whatever the organism studied; row order is not kept.

Column: 12885_2015_Article_1101.pdf-9-A1BG
Genes (40): AEBP1 ADIPOR2 ACO2 ABCA13 ACSM1 ACP1 AGFG1 ABCG2 ACKR3 ABCB1 ACRV1 AADAC ADK ABCB7 AGT A2M ACOT13 ACTB ABCC5 AFM ACTA2 ABCC3 AAK1 ACADVL ACTR6 ABCA4 ADAMDEC1 ABCB10 ACSS3 AGR2 AIPL1 ABCD2 ACAT2 ABLIM1 ACTG2 ABCB11 AFTPH ACTR3B ACKR2 ADAMTS5

Column: 12885_2015_Article_1101.pdf-9-CHPF2
Genes (42): CST6 COL7A1 CLIP1 CLCNKB COL4A6 CPEB1 CLDN10 CRYBB1 COL6A1 COL4A4 CIAPIN1 CREB5 CNN2 CHRNE CILP CHRDL1 CPD CRYL1 CKLF CSPP1 CNOT8 CRYM CIITA CRYAB CSE1L CNTFR COL3A1 COL10A1 CSRP1 COX8A CRCT1 CIB1 CLCA1 CNDP1 CPE COL21A1 CSRP3 CIB2 CNKSR3 CHST6 CITED2 CHTOP

Column: 12885_2015_Article_1101.pdf-9-FSCN1
Genes (43): GGCT GNA11 GPT2 GRK6 GGT1 GPX2 GMFB GRB2 GCH1 GNG4 GAP43 GPX3 FZD4 GNG7 GLRX G3BP1 GMPR FZD5 GCHFR GATAD2A GRM2 FXYD6 GPR137 GDF6 GNL2 GABRP GNPDA1 GJB1 GPIHBP1 GPM6B GALNT10 G0S2 GRAMD1B GPX8 GOLPH3 GRPEL1 GNAO1 GAD1 GART GNMT GCM1 GNAZ GFRA1

Column: 12885_2015_Article_1101.pdf-9-LRRC16B
Genes (42): LUC7L2 MAPK9 MAPK3 LRRC17 LSM3 MCF2L MANF LTA4H MAPK1IP1L LTB MAPKAPK2 MDC1 MAPK8IP3 MDK LSAMP MAGEE2 MAMLD1 MAD2L2 LTK LSM14A MDFI MARCKS MCL1 MAB21L2 MBOAT7 MARK4 LSM8 MB MCM3 LSM7 MAGEF1 MAPK1 MATK LRSAM1 MAK LZTFL1 LY6K MEA1 MAP6D1 MAPKAP1 LY96 LRRC59

Column: 12885_2015_Article_1101.pdf-9-PKD1
Genes (43): PLAU PPP1R1A PPCS PLCB3 POMP PLEC PPP1R2 PRKCI POLH PKHD1 PPP2R3C PLIN2 PPP1R26 PMP22 PNLIPRP2 PPAT PLEK PMVK PPIC PLA2G7 PLAA PLS1 PLPP3 PMM1 PPP4R4 PPP6R1 PPP1R1B POU2AF1 PPCDC PPFIA3 POFUT2 POLR3K PPP2R5D PPIE PRKCH PRAP1 POU5F1 PPP2R5C PRELP PNMA5 PRKAB1 PLAUR PNLDC1

Column: 12885_2015_Article_1101.pdf-9-SOBP
Genes (43): SYT11 SPHK2 SPC25 SYT13 STX1B SREBF2 KMT5B SPATA18 STXBP2 SPANXD SPTBN2 STXBP6 SV2C SSX2IP SYT1 SULT2B1 ST6GALNAC1 STC2 SPATA4 SOX12 SPOCK2 SRF SUSD4 SYNM SORBS3 STK38 TAC3 SPDEF SPEN SPATA13 SUB1 SSUH2 SOX21 SUPT5H SRC STX7 SSR1 SRSF3 STX12 SSR2 SRRM1 SOS1 SULT1C2

Column: 12885_2015_Article_1101.pdf-10-AKAP12
Genes (44): AMPD1 ALG5 ASAP3 ALDH5A1 AKT2 ALDH9A1 ASF1A ARFGEF2 ANKHD1 ASAP1 ALCAM AQP9 ASPA ARMC1 ARAF ARL6IP4 AKR1C1 AQP5 ALMS1 AREG ARNT2 ARAP1 INTS13 APOE ATM ARHGAP29 API5 ATP1B3 ASS1 AP2A2 AOC1 ARPC4 ARL14 ARHGDIA ASIP ASPHD1 AQP10 ANKRD27 AQP6 AKT1 APC ANXA4 AKR1A1 ANXA3

Column: 12885_2015_Article_1101.pdf-10-CST9L
Genes (43): CTSD CYB5B CXCL13 DBI CXCL10 DHX15 CYSTM1 DCTN5 CT45A6 DDR1 CX3CL1 CXCR4 DAPL1 NSG1 CYP4Z1 DCUN1D5 DAP CYP27A1 DDB1 CXCL1 DEFB132 DDX49 DCK CYBRD1 CYP4X1 DHRS9 CYP51A1 DDX23 DERL1 CYP2E1 CUTA DCHS1 CXCL12 DHRS11 CYP3A7 DHCR7 CTNNBL1 DCUN1D4 DDB2 WHRN DCTPP1 CYTH3 DCBLD2

Column: 12885_2015_Article_1101.pdf-10-GRSF1
Genes (41): HEY1 HS3ST1 HDAC1 HBG2 H3-3A HIF1A HIPK1 GSPT1 HHIPL2 GTPBP4 GZMK GSTT1 HECTD4 GSTM2 HES1 H2AX HMOX2 HOXA5 GTF2H5 GZMB GTF2E1 GYG1 HNRNPA1 HOXB6 HMBOX1 GYPC H1-2 HLA-A HMGCS1 GTF2F2 GUCY1B1 HIP1R PLAAT1 HDAC2 HK2 HMGCS2 HAP1 HNRNPUL2 HOPX HPN HMGN1

Column: 12885_2015_Article_1101.pdf-10-MEAF6
Genes (44): MMP17 MSL1 MRPL35 MRPL49 MEGF11 METRN MMP1 MMP12 MEF2B MRS2 METTL4 MRPS9 MSH2 MRPS24 MRPL2 MGMT MLF2 MEST MRPS12 MLH1 MKRN1 MTX1 MSMO1 MMP13 MMP7 METTL13 MICOS10 MMP9 MPZL1 MTPAP MTUS1 MTCP1 MLX SLC49A3 MMP10 MST1 MMP16 MMP3 MTMR2 MTMR11 MFAP2 MT1G MECOM MRPS17

Column: 12885_2015_Article_1101.pdf-10-PRKD3
Genes (44): PTGDS RAD51AP1 PSMC4 PRSS36 PROK1 RANGAP1 R3HDM2 PWP2 PTCH2 RBBP7 RAB5C RAC3 PSAT1 RAD51 RAB40B PTPRN2 RARRES2 RAB26 PSMD14 PSME4 RAB27B PTPRS RANBP1 PRSS22 PTGS2 PROC RABIF RAD23A RAB5B RAC1 PRRX1 PSMB9 RB1 PTP4A1 PTBP1 PSMD1 PTEN PRSS16 QPRT PRPF31 PTP4A2 PSMD12 PSMB5 PRSS3

Column: 12885_2015_Article_1101.pdf-10-TAP1
Genes (44): TFPI2 TM9SF3 TIMM10B TFF3 TMCC1 TKTL1 TENM3 THBS4 TFF1 TIAM1 TIMM17B TMEM45A TMPRSS3 TMED5 TASP1 TOX3 TONSL TCF7L2 TOP2A TMEM260 TCF15 TMEM14B TMEM139 TM9SF2 TMEM259 TNS1 TMSB15B TMTC1 TOP1 TNFRSF17 TMEM150A TGFB1 TIMP2 TLE2 TMEM161A TBCC TBP TIMP1 TEX30 TP53 TMX2 TMEM50A TIMP3 TOMM40

Column: 12885_2015_Article_1101.pdf-11-ATP5D
Genes (44): BTN3A3 ABL1 BHLHE40 B4GALT5 BAG3 BEAN1 BCL2A1 ATP6V0E1 B3GNT2 ATP8A2 BGN BTNL9 ATP5MG BCL2L12 BEST4 BRCA2 AUP1 BLMH BASP1 BFSP2 BLCAP C11orf16 BMP8B AVIL BIN1 BIRC6 BRCA1 BNIP3 BAIAP2L1 BAX BCL2L11 BRSK1 BMPR1A BIRC5 BOLA3 AURKA ATP7B AURKC BCHE BFSP1 B3GALNT1 BPTF BAK1 ATP5PB

Column: 12885_2015_Article_1101.pdf-11-DHX29
Genes (42): EDNRA DLAT EDNRB DNAH7 DNAJC16 EI24 DTYMK DNAJB5 EDN1 DLG1 DPP7 DLG3 DIAPH3 DMRT3 EHF DPM1 DPH2 DUX3 EGF EEF1A2 DLGAP4 EGFR EFNB2 ECH1 DPYSL2 EFCAB14 DNAH2 DNAJB12 DKK1 DYNLT1 DYRK3 EFEMP2 DUSP2 EHD1 DLGAP5 DICER1 DUSP4 EDF1 DNASE1L3 DRD4 E2F2 DOCK3

Column: 12885_2015_Article_1101.pdf-11-HS3ST5
Genes (41): HTN1 INSR INTS12 IKZF4 IL1B IL23A ISG20 HTR3A HSPA1L IL6 CXCL8 IDI1 HSPD1 HSD11B2 HSD17B11 INHBA ICAM1 IL17RB ID4 ID1 IRF2BP1 IHH HSPB7 INPP5B ITGAE ING3 IMPA2 IGF1R IGFBP2 IL15 IGFBP5 HSPA8 HTATIP2 IFIT1 IL27 HSPA4 INTS9 IL11RA ICAM5 INPP5A ISCA1

Column: 12885_2015_Article_1101.pdf-11-MUS81
Genes (42): NIT1 NBN NFS1 NDUFAF4 MXI1 NCR2 NDUFAB1 MXD1 NBEA NDUFS5 MYO1D NASP NDUFB4 NCKAP5 MYBPC1 NETO2 NFIB NDRG2 NDST1 MYCBP NCSTN NCAPH NCOR2 NID1 NKIRAS2 NFKBIB MYOM1 NANOS1 NFE2L3 NCOA1 NCAM1 NDUFA12 NCAPD2 MYL9 NFE2 NDUFA9 MUTYH NCAPG NEUROD2 NBL1 MYC NEBL

Column: 12885_2015_Article_1101.pdf-11-RBFA
Genes (41): RBM11 RPL23 RHPN2 RNF34 RPL36 RNF14 RNF8 RBM39 ROR1 ROBO1 RNPEPL1 RPS28 RGS19 RPS19BP1 ROR2 RNF6 RPL31 RPSA RNGTT RPA3 RNF7 RPS16 RGL2 RPS24 RPP30 RIT1 RER1 RPS15 RCHY1 RPS4Y1 RRBP1 RGP1 RRAGC RNF10 RNF148 RNF13 RIIAD1 RPS6KA2 RHOT1 RIN1 RFC3

Column: 12885_2015_Article_1101.pdf-11-TP53TG5
Genes (43): UBE2L3 TTYH1 UGT8 TPM2 UBE2K TRIM58 UBD TPD52 TSPAN4 TUSC3 UGT2B17 TRIM27 TRPV6 TRO TSPAN6 TPRKB TSPAN3 TTLL6 TSR1 TSPAN7 TRA TRIML2 TP73 TRIAP1 TRIT1 TPPP TRAF3IP2 TTC31 TRAPPC9 TUBB4A UBE2I TTPAL TRMT1L TRIM49 TRAPPC4 UBR5 TUBB3 TREML1 TPP2 TRAM1 UBE4B TRPV4 TREML2

Column: 12885_2015_Article_1101.pdf-12-C11orf74
Genes (41): C1orf115 CADM1 CFAP45 C4BPA C4A CAPN13 CACNG6 CAP1 DRC7 TIGAR CAP2 CCDC167 CANX CA13 C1orf159 CASC3 CALML3 CASS4 ODR4 WASHC3 AIRIM KYAT1 KPLCE S1PR3 C1QTNF3 C16orf89 C2orf72 HROB YJU2B C1orf198 CAMK2N1 CATSPERD AOPEP FAAP100 CASP9 CAMK2B CAPN5 CC2D1A C6orf120 CFAP58 CACNA1B

Column: 12885_2015_Article_1101.pdf-12-EIF1
Genes (44): FAM133A EVA1A ELF5 FAM174B EML4 ESYT1 FADS2 EPB41L4A EPCAM FABP1 ERBB3 ERMP1 FADS1 EYA2 EPOR EXTL1 ESF1 ENOPH1 FAAH ERCC8 ELF3 EPHB4 ETV1 FAM217B ENC1 F2R ENTPD4 FABP7 EXOC6B EIF3K ESM1 EIF4E2 EPHB2 EIF5 ETS1 NALF2 LRRC75B ENSA ESRP2 EPHB3 ESR1 EIF2AK2 FAM135A TAFA4

Column: 12885_2015_Article_1101.pdf-12-ITGB2
Genes (41): KIT KDELR1 KCNJ16 KDM4A KDELR2 ITLN1 KCNB1 KIF3A JAKMIP2 ELAPOR1 NEXMIF KCNN1 CEP162 ECPAS ITGB6 KCNH2 JAK2 KPNA3 KIFC3 KLHDC3 DELE1 KCTD1 POGLUT2 ITPRIP KLK6 KCNE3 KCNN3 KCTD5 RESF1 KPNA6 KLHL7 ITPR2 ITM2C WASHC4 KLF5 ITGB7 ITM2A KLF12 RUBCN JAG2 KLK10

Column: 12885_2015_Article_1101.pdf-12-NLGN1
Genes (42): OR51B5 NRG4 P2RX4 NSMCE4A NUS1 OR2AG1 NRBP2 ODF4 NOTCH4 NPY OR6F1 OAS3 OR4C15 OPA3 OGFOD3 NPAS3 OSGEPL1 NRP1 OGN NUDT21 OXTR NOS3 NPR1 PABPC4 NT5C3A OR51I1 NSL1 NSFL1C NTF4 OASL NPTXR NPR3 PAGR1 NPTX2 OR10A3 PAH OR9G9 OSGIN2 OSM NOX1 NUDT9 NTAN1

Column: 12885_2015_Article_1101.pdf-12-RRN3
Genes (43): SCUBE2 SAMD4B SCARF1 RSL24D1 SCAMP3 SIRT5 SF3B4 SIDT1 SIGLEC8 SHOX RSU1 SGCB SGCG SCGB3A1 SCO2 SETBP1 SELENOT S100P SCG2 SEC14L2 RYR3 SERPIND1 SIRT6 SENP6 SH3PXD2A SELENON SDF2L1 SCNM1 RYBP S100A10 SERTAD4 SERPINB6 SASH1 SCGB1C1 SF3A3 SGPP1 S100A4 SENP3 SEMA3A RXRB SIVA1 RTN4R SERPINF1

Column: 12885_2015_Article_1101.pdf-12-UHRF1BP1
Genes (42): VEGFA XPO4 VTI1B UQCRC2 UPK1B WBP2 WIZ USP18 WDR77 WTAP USP21 WBP4 VDR UMOD YWHAE UTP11 WT1 WDR7 UPK1A YIPF6 USP14 WDR12 WNK4 UTP20 YIPF3 UST XYLT1 URI1 VTCN1 VPS72 YLPM1 VPS52 VEZF1 UVRAG VEGFB XPA XBP1 WDR45B WNT16 VPS39 WWOX YBX1

Column: 12885_2015_Article_1101.pdf-13-CCDC9
Genes (36): CCT6A CDH12 CHIT1 CCL13 CCL2 CDK20 CCZ1 CEACAM5 CD46 CD70 CDYL2 CDK8 CCNG2 CCNA2 CDH3 CDCA2 CCL28 CDK5R1 CEACAM6 CCM2L CES2 CDC42EP4 CEACAM7 CD38 CDH5 CDH19 CDKN1A CES1 CEP55 CFI CDY1 CH25H CD34 CDH4 CDK17 CD44

Column: 12885_2015_Article_1101.pdf-13-FAM49B
Genes (35): FCGBP FGFBP1 FANCG FILIP1 FGFR2 FGF2 FEZ1 FANCB FLOT2 FOXO3 FHL2 CEP43 FLNC FAM8A1 FANCI FOXA2 FARP1 FANCF FAS FJX1 FASLG FCGR3B FKBP7 FMO1 FEN1 FKBP1B FN1 FANCE FKBP11 FBXL18 FLT1 FMN2 FGFR1OP2 FLII FOXJ1

Column: 12885_2015_Article_1101.pdf-13-KRT10
Genes (30): LIPA LMO4 LBR LPCAT2 LAX1 LRIG1 KYNU KRT12 ADGRL2 LIN28A LINGO1 LGR5 LPAR6 LARP4 LPCAT4 LHX1 LIPG LDB1 LMO3 LDHB LAYN LAMB1 LAMTOR5 L1TD1 LRIT1 LCMT2 LCTL LIPC LHB LGALS4

Column: 12885_2015_Article_1101.pdf-13-PAK4
Genes (36): PI3 PGAM1 PIGC PCNA PCK1 PCOLCE PBX2 PALB2 PDE3A PEX6 PDSS1 PDGFRB PCNX2 PFAS PEX11A PDGFRA PBK PDP1 PIP5K1B PEBP1 PDCD2 PIK3CG PHKA1 PCF11 PDGFA PAX6 PHF3 PHKA2 PIGR PARD6B PBXIP1 PDZK1 PCSK6 PHGDH PITRM1 PCGF3

Column: 12885_2015_Article_1101.pdf-13-SIX2
Genes (37): SLC5A1 SLC25A41 SLC5A5 SLC26A9 SLC5A3 SLC2A5 SNX13 SNRPD3 SLC14A1 SLAMF7 SMPD2 SLC37A4 SLC12A2 SLC22A5 SMAD2 SNRPA1 SNIP1 SNX7 SLC39A2 SLC25A37 SLC6A3 SLC1A3 SMG1 SLC29A1 SMC4 SLC27A6 SLC12A4 SLC4A11 SKA3 SLC1A1 SLC2A1 SLC15A2 SLC7A2 SNRPC SLC25A5 SOAT2 SNX19

Column: 12885_2015_Article_1101.pdf-13-YWHAZ
Genes (33): ZBTB11 ZNF71 ZNF76 ZCCHC8 ZNF711 ZNF432 ZNF155 ZYG11A ZNF337 ZFHX4 ZNF12 ZFP91 ZNF148 ZNF48 ZNF106 ZNF503 ZNF292 ZNF74 ZC3H13 ZNF124 ZNF521 ZBTB8A ZNF180 ZNF200 ZEB2 ZMYND11 ZNF780B ZKSCAN7 ZBTB16 ZNF467 ZFR2 ZNF644 ZNF569
